Paper: PMC8559672
Gene lists read by software from the paper's tables and supplementary files (Rummagene). Names were converted to human gene symbols, whatever the organism studied; row order is not kept.

Column: supp_35.21-22.1403_Supplemental_Table_S1.xlsx-Human_disorders-Gene; supp_35.21-22.1403_Supplemental_Table_S1.xlsx-Histone_binding-Name
Caption: Supplemental Material
Genes (9): CHD8 CHD3 CHD6 CHD2 CHD5 CHD9 CHD1 CHD7 CHD4

Column: supp_35.21-22.1403_Supplemental_Table_S1.xlsx-Therapeutic_potential-Gene
Caption: Supplemental Material
Genes (6): CHD4 CHD5 CHD2 CHD7 CHD1 CHD8
